Source: Rummagene, which extracts columns of genes from supplementary tables. Genes are given as human symbols even where the study used another organism, and not in the table's order.

Genes (21): AQP3, ARF6, BIRC5, C5AR1, C7, ELF4, HMOX1, IL32, IL6ST, ITPR1, MIF, MMP12, MOV10, PLAUR, PMAIP1, PTCH1, RAC1, RIPK2, SMAD6, SPHK1, USP7
Column: 12967_2020_2545_MOESM5_ESM.docx-0-The_general_information_of_the_overlapped_21_prognostic_genes; 12967_2020_2545_MOESM5_ESM.docx-0-The_general_information_of_the_overlapped_21_prognostic_genes_1
Caption: A total of 1091 patients with early-stage LUAD (**5**)  Additional file 5: Table S5. The general information of the overlapped prognostic genes and corresponding coefficients

Genes (964): AAMP, ABCA1, ABCG1, ABL1, ACAP1, ACE2, ACHE, ADAM10, ADAR, ADCY8, ADIPOQ, ADRB2, AGER, AHR, AHSG, AICDA, AIM2, AIMP1, AIP, AIRE, AKAP10, AKNA, AKT1, AMFR, ANGPT1, ANKRD17, ANO6, ANXA1, ANXA2, ANXA4, AP3B1, APCS, APOA1, APOBEC3A, APOBEC3B, APOBEC3G, APOH, AQP3, ARF6, ARG1, ARHGAP15, ARRB2, ASCC3, ATF2, ATF3, ATF4, ATG12, ATG16L1, ATG5, ATG9A, AVP, AXL, AZI2, BCAR1, BCL10, BCL2, BCL2A1, BCL3, BDKRB2, BECN1, BGN, BID, BIRC2, BIRC3, BIRC5, BMX, BPIFA1, BST2, BTK, BTN3A1, BTN3A2, BTN3A3, C1QA, C1QB, C1QBP, C1QC, C1R, C1S, C2, C3, C4A, C4B, C4BPA, C4BPB, C5, C5AR1, C5AR2, C6, C7, C8A, C8B, C8G, C9, CACTIN, CALCA, CALCOCO2, CALM1, CAMK2A, CAMKK2, CAMP, CAPRIN1, CARD16, CARD18, CARD6, CARD9, CASP1, CASP10, CASP12, CASP4, CASP6, CASP7, CASP8, CAV1, CBL, CCDC88A, CCL1, CCL17, CCL2, CCL5, CCNA2, CCNT1, CCR3, CCR4, CCR6, CCR7, CD14, CD180, CD1D, CD200, CD209, CD22, CD27, CD274, CD300A, CD300E, CD300LF, CD36, CD37, CD46, CD53, CD5L, CD63, CD8A, CDK6, CDK9, CDKN2A, CEACAM1, CEACAM8, CEBPB, CEBPD, CEBPE, CFB, CFH, CFLAR, CFP, CFTR, CGAS, CHGA, CHUK, CISH, CLEC1B, CLEC4C, CLEC4D, CLEC4E, CLEC6A, CLEC7A, CLEC9A, CLTC, CMA1, CNOT4, CNOT8, CNPY3, COLEC12, COPS5, COPS8, CORO2A, COX5B, CR2, CREB1, CRKL, CRP, CSF2RB, CSK, CTCF, CTLA4, CTNNAL1, CTNNB1, CTSB, CTSD, CTSG, CTSH, CTSK, CTSL, CTSS, CXCL10, CXCL11, CXCL12, CXCL14, CXCL2, CXCL8, CXCL9, CXCR1, CXCR2, CXCR3, CXCR4, CYBA, CYBB, CYLD, CYTIP, DAB2IP, DCD, DCN, DDIT3, DDX1, DDX21, DDX3X, DDX41, DDX60L, DEFA1, DEFA3, DEFA4, DEFA5, DEFA6, DEFB1, DEFB103A, DEFB103B, DEFB4B, DHCR24, DHX33, DHX36, DHX58, DHX9, DICER1, DLK1, DMBT1, DNM1L, DOK3, DR1, DUOX1, DUOX2, DUSP1, DUSP10, DUSP16, DYNC2I2, E2F1, ECSIT, EDIL3, EDN1, EFTUD2, EGFR, EGLN2, EGR1, EHMT2, EIF2AK2, EIF4E, ELANE, ELAVL1, ELF1, ELF4, ELMOD2, ELOB, ELOC, ELP2, EPOR, EPS8, ERAP1, ERBIN, ERN1, ETS1, F11, F2R, F2RL1, F2RL2, F2RL3, FADD, FANCC, FBXW5, FCGR1A, FCGR2A, FCN1, FCN2, FCN3, FFAR2, FGF7, FLI1, FLT4, FOXA2, FOXO3, FPR1, FPR2, FREM1, FSTL1, FXR1, FZD1, G3BP1, GAB1, GAS6, GATA4, GATA6, GBP2, GJA1, GLI1, GLRX, GNAI2, GNAI3, GNB2, GOPC, GP2, GPR33, GPSM1, GRK5, GRN, GSK3A, GSK3B, GSTP1, GZMM, HACE1, HAMP, HAVCR2, HDAC1, HDAC11, HDAC2, HERC5, HIF1A, HIF1AN, HLA-E, HMGB1, HMGB2, HMGB3, HMGN2, HMOX1, HNRNPL, HOXA9, HP, HRAS, HRG, HRH4, HSF1, HSP90AA1, HSP90B1, HSPA14, HSPA1A, HSPBP1, HSPD1, ICAM1, IDO1, IFI16, IFI27, IFI6, IFIH1, IFIT1, IFIT2, IFIT3, IFIT5, IFITM1, IFITM2, IFITM3, IFNA1, IFNA2, IFNAR1, IFNB1, IFNG, IFNGR1, IFNGR2, IFNL1, IFNL2, IFNL3, IFRD1, IGF1, IGF1R, IKBKB, IKBKE, IKBKG, IL10, IL12A, IL12B, IL13, IL13RA1, IL15, IL17A, IL17C, IL17F, IL17RE, IL18, IL18R1, IL19, IL1A, IL1B, IL1R1, IL1R2, IL1RAP, IL1RAPL1, IL2, IL21, IL22, IL22RA2, IL23A, IL25, IL27, IL2RB, IL2RG, IL31, IL32, IL33, IL33R, IL36R, IL37, IL4, IL4R, IL6, IL6ST, IL7R, IL9, ILF3, IMPDH2, ING4, INPP5D, INSIG1, IP6K1, IRAK1, IRAK1BP1, IRAK2, IRAK3, IRAK4, IRF1, IRF2, IRF2BP1, IRF3, IRF4, IRF5, IRF6, IRF7, IRF8, IRF9, ISG15, ISG20, ITCH, ITGA3, ITGAM, ITGAV, ITGAX, ITGB1, ITGB2, ITGB3, ITPR1, ITPR3, JAK1, JAK2, JAK3, JAM3, JMJD6, JUN, KAT2B, KCNJ8, KDM1A, KHSRP, KIR3DL2, KITLG, KLK1, KPNA1, LAIR1, LAT, LCN2, LEP, LGALS1, LGALS2, LGALS3, LGALS4, LGALS8, LGALS9, LGMN, LILRA2, LILRA4, LPCAT2, LRRFIP1, LRRFIP2, LRRK2, LST1, LTB4R, LTBR, LY86, LY9, LY96, LYN, MAFB, MALT1, MAP1LC3C, MAP2K1, MAP2K2, MAP2K3, MAP2K4, MAP2K6, MAP2K7, MAP3K1, MAP3K12, MAP3K14, MAP3K3, MAP3K4, MAP3K5, MAP3K7, MAP3K8, MAPK1, MAPK14, MAPK8, MAPK9, MAPKAPK2, MARCHF5, MARCO, MASP1, MASP2, MAVS, MBL2, MEFV, MERTK, MFF, MFN1, MFN2, MID1, MID2, MIF, MKNK1, MLST8, MMP12, MMP7, MMP9, MOV10, MRGPRX2, MS4A8, MSR1, MST1R, MTA1, MTOR, MUC1, MUL1, MX1, MX2, MYD88, MYH9, NAIP, NAMPT, NCKAP1L, NEU1, NFAT5, NFATC2, NFATC3, NFATC4, NFE2L2, NFIL3, NFKB1, NFKB2, NFKBIA, NFKBIB, NFKBIE, NFKBIZ, NKIRAS1, NKIRAS2, NLRC3, NLRC4, NLRC5, NLRP1, NLRP10, NLRP11, NLRP12, NLRP13, NLRP14, NLRP2, NLRP3, NLRP4, NLRP5, NLRP6, NLRP7, NLRP8, NLRP9, NLRX1, NOD1, NOD2, NOS2, NOTCH1, NOX1, NOX4, NOXA1, NR1H3, NR1H4, NR3C1, NR4A3, NRAS, NRIP1, NTN1, NUMBL, NUP153, NUP214, NXN, OAS1, OAS2, OAS3, OLFM4, OPTN, ORAI1, OTUB1, OTUB2, OTUD5, OTUD7B, P2RX7, P2RY14, PACSIN1, PARD3, PCBP1, PCBP2, PDCD1, PDCD1LG2, PDE12, PELI1, PELI2, PELI3, PGLYRP1, PGLYRP2, PGLYRP3, PGLYRP4, PIAS1, PIAS2, PIAS3, PIAS4, PIK3AP1, PIK3C3, PIK3CA, PIK3CB, PIK3R1, PIN1, PKLR, PKN1, PLA2G2A, PLA2G4A, PLAUR, PLCG2, PLEC, PLG, PLK1, PLSCR1, PLTP, PLXNA4, PMAIP1, PML, POLR2F, PPARG, PPARGC1A, PPARGC1B, PPIA, PPP1CA, PPP1CC, PPP3CA, PPP3R1, PPP4C, PQBP1, PRKACA, PRKCA, PRKCD, PRKCE, PRKDC, PRKN, PRKRA, PRKX, PRMT1, PROCR, PROS1, PRTN3, PSMA7, PSTPIP1, PTAFR, PTCH1, PTEN, PTGES, PTGES2, PTGS2, PTK2, PTK2B, PTMA, PTPN11, PTPN2, PTPN6, PTPRC, PTX3, PURA, PYCARD, RAB11A, RAC1, RAC2, RACK1, RAD21, RAD23A, RAG1, RANBP9, RARRES2, RASGEF1B, RB1, RBCK1, RCAN1, RCOR1, REL, RELA, RELB, REST, RETNLB, RFTN1, RGMB, RGS2, RHBDF2, RICTOR, RIGI, RIPK1, RIPK2, RIPK3, RNASE7, RNASEL, RNF125, RNF135, RNF31, RNF41, RNF5, RORA, RORC, RPL19, RPS19, RPS6KA4, RPS6KA5, RSAD2, RUBCN, RUNX3, RUSC1, RXRA, S100A10, S100A12, S100A8, S100A9, SAMHD1, SARM1, SCAF11, SCAMP5, SCARB1, SCARF1, SCN5A, SDC4, SELE, SELENOK, SEMA3A, SENP2, SERPINB9, SERPINE1, SERPING1, SFTPA2, SFTPD, SH2D1A, SHARPIN, SIAH1, SIAH2, SIGIRR, SIGLEC1, SIGLEC10, SIGLEC11, SIGLEC15, SIGLEC5, SIGLEC6, SIGLEC7, SIGLEC8, SIGLEC9, SIRPA, SIRT1, SIVA1, SKP2, SLAMF1, SLAMF6, SLAMF7, SLAMF8, SLAMF9, SLC15A4, SLC22A3, SLX4, SMAD3, SMAD4, SMAD6, SMAD7, SMARCA2, SMARCA4, SMARCE1, SNAP23, SNCA, SNX27, SOCS1, SOCS2, SOCS3, SOCS5, SOCS6, SPHK1, SPI1, SPINK5, SPON2, SPP1, SQSTM1, SRC, SREBF1, SREBF2, SRXN1, STAP2, STAT1, STAT2, STAT3, STAT4, STAT5A, STAT5B, STAT6, STIM1, STING1, STUB1, SUGT1, SYK, SYP, TAB1, TAB2, TAB3, TANK, TAX1BP1, TBK1, TBKBP1, TCF4, TECPR1, TET2, THBS1, THRB, TICAM1, TICAM2, TIFA, TIPE2, TIRAP, TLR1, TLR10, TLR2, TLR3, TLR4, TLR5, TLR6, TLR7, TLR8, TLR9, TNF, TNFAIP3, TNFRSF12A, TNFRSF13B, TNFRSF18, TNFRSF1A, TNFRSF1B, TNFRSF9, TNFSF10, TNFSF11, TNFSF9, TNIP1, TNIP3, TNK1, TOLLIP, TOMM70, TP53, TP63, TP73, TPP2, TPSB2, TPST1, TRADD, TRAF1, TRAF2, TRAF3, TRAF5, TRAF6, TRAFD1, TRAIP, TRAT1, TREM1, TREM2, TREML2, TRIB2, TRIB3, TRIM13, TRIM14, TRIM15, TRIM21, TRIM22, TRIM23, TRIM24, TRIM25, TRIM26, TRIM27, TRIM28, TRIM32, TRIM36, TRIM37, TRIM38, TRIM42, TRIM45, TRIM47, TRIM49, TRIM5, TRIM50, TRIM55, TRIM56, TRIM58, TRIM6, TRIM60, TRIM61, TRIM62, TRIM63, TRIM65, TRIM66, TRIM67, TRIM7, TRIM71, TRIM8, TRIM9, TRPM2, TRPV2, TSC1, TSC22D3, TUFM, TXNIP, TYK2, TYRO3, UBD, UBE2N, UBE2V2, UBE2W, UBQLN1, UCHL1, UCP2, ULK1, UNC5CL, UNC93B1, USP17L2, USP2, USP4, USP7, VASP, VDR, VEGFA, VEGFC, VENTX, VLDLR, VPS45, WAS, WDR62, WFDC12, WNT2B, WNT3A, WNT9B, XBP1, XDH, XIAP, XRCC5, XRCC6, YJEFN3, YWHAE, YY1, ZBP1, ZBTB16, ZC3H12A, ZC3HAV1, ZFPM1, ZFPM2, ZMYND11
Column: 12967_2020_2545_MOESM3_ESM.xls-Sheet1-Gene_Symbol
Caption: by focusing on the immune-related genes, which were downloaded from the InnateDB database (https://innatedb.com/) [**3**]  Additional file 3: Table S3. The list of the immune-related genes downloaded from the InnateDB database

Genes (881): AAMP, ABCA1, ABCG1, ABL1, ACAP1, ACE2, ACHE, ADAM10, ADAR, ADCY8, ADRB2, AGER, AHR, AHSG, AICDA, AIM2, AIMP1, AIP, AIRE, AKAP10, AKNA, AKT1, AMFR, ANGPT1, ANKRD17, ANO6, ANXA1, ANXA2, ANXA4, AP3B1, APOA1, APOBEC3B, APOBEC3G, APOH, AQP3, ARF6, ARG1, ARRB2, ASCC3, ATF2, ATF3, ATF4, ATG12, ATG16L1, ATG5, ATG9A, AXL, AZI2, BCAR1, BCL10, BCL2, BCL2A1, BDKRB2, BECN1, BGN, BID, BIRC2, BIRC3, BIRC5, BMX, BST2, BTK, BTN3A1, BTN3A2, BTN3A3, C1QA, C1QB, C1QBP, C1QC, C1R, C1S, C2, C3, C4BPA, C4BPB, C5, C5AR1, C6, C7, C8A, C8B, C8G, C9, CALCA, CALCOCO2, CALM1, CAMK2A, CAMKK2, CAMP, CAPRIN1, CARD16, CARD6, CASP1, CASP10, CASP4, CASP6, CASP7, CASP8, CAV1, CBL, CCDC88A, CCL1, CCL17, CCL2, CCL5, CCNA2, CCNT1, CCR3, CCR4, CCR6, CCR7, CD14, CD180, CD1D, CD200, CD209, CD22, CD27, CD274, CD300A, CD300LF, CD36, CD37, CD46, CD53, CD5L, CD63, CD8A, CDK6, CDK9, CDKN2A, CEACAM1, CEACAM8, CEBPB, CEBPD, CEBPE, CFB, CFH, CFLAR, CFP, CFTR, CHGA, CHUK, CISH, CLEC1B, CLEC4C, CLEC4D, CLEC4E, CLEC7A, CLTC, CMA1, CNOT4, CNOT8, CNPY3, COLEC12, COPS5, COPS8, CORO2A, COX5B, CR2, CREB1, CRKL, CRP, CSF2RB, CSK, CTCF, CTLA4, CTNNAL1, CTNNB1, CTSB, CTSD, CTSG, CTSH, CTSK, CTSS, CXCL10, CXCL11, CXCL12, CXCL14, CXCL2, CXCL9, CXCR1, CXCR3, CXCR4, CYBA, CYBB, CYLD, CYTIP, DAB2IP, DCN, DDIT3, DDX1, DDX21, DDX3X, DDX41, DDX60L, DEFA4, DEFB1, DHCR24, DHX33, DHX36, DHX58, DHX9, DICER1, DLK1, DMBT1, DNM1L, DOK3, DR1, DUOX1, DUOX2, DUSP1, DUSP10, DUSP16, DYNC2I2, E2F1, ECSIT, EDIL3, EDN1, EFTUD2, EGFR, EGR1, EHMT2, EIF2AK2, EIF4E, ELANE, ELAVL1, ELF1, ELF4, ELMOD2, ELP2, EPOR, EPS8, ERAP1, ERN1, ETS1, F2R, F2RL1, F2RL2, F2RL3, FADD, FANCC, FBXW5, FCGR1A, FCGR2A, FCN1, FCN2, FCN3, FFAR2, FLI1, FLT4, FOXA2, FPR1, FPR2, FREM1, FSTL1, FXR1, FZD1, G3BP1, GAB1, GAS6, GATA4, GATA6, GBP2, GJA1, GLI1, GLRX, GNAI2, GNAI3, GNB2, GOPC, GP2, GPSM1, GRK5, GRN, GSK3A, GSK3B, GSTP1, GZMM, HACE1, HAMP, HAVCR2, HDAC1, HDAC11, HDAC2, HERC5, HIF1A, HIF1AN, HLA-E, HMGB1, HMGB2, HMGB3, HMGN2, HMOX1, HNRNPL, HRAS, HRG, HRH4, HSF1, HSP90AA1, HSP90B1, HSPA14, HSPBP1, HSPD1, ICAM1, IDO1, IFI16, IFI27, IFI6, IFIH1, IFIT1, IFIT2, IFIT3, IFIT5, IFITM1, IFITM2, IFITM3, IFNAR1, IFNB1, IFNG, IFNGR1, IFNGR2, IFRD1, IGF1, IGF1R, IKBKB, IKBKE, IKBKG, IL10, IL12A, IL12B, IL13, IL13RA1, IL15, IL17A, IL17C, IL17RE, IL18, IL18R1, IL19, IL1A, IL1B, IL1R1, IL1R2, IL1RAP, IL1RAPL1, IL2, IL21, IL22, IL22RA2, IL23A, IL27, IL2RB, IL2RG, IL32, IL33, IL33R, IL36R, IL4, IL4R, IL6, IL6ST, IL7R, ILF3, IMPDH2, ING4, INPP5D, INSIG1, IP6K1, IRAK1, IRAK1BP1, IRAK2, IRAK3, IRAK4, IRF1, IRF2, IRF2BP1, IRF3, IRF4, IRF5, IRF6, IRF7, IRF8, IRF9, ISG15, ISG20, ITCH, ITGA3, ITGAM, ITGAV, ITGAX, ITGB1, ITGB2, ITGB3, ITPR1, ITPR3, JAK1, JAK2, JAK3, JAM3, JMJD6, JUN, KAT2B, KCNJ8, KHSRP, KITLG, KLK1, KPNA1, LAIR1, LAT, LCN2, LEP, LGALS1, LGALS2, LGALS3, LGALS4, LGALS8, LGMN, LILRA2, LILRA4, LPCAT2, LRRFIP1, LRRFIP2, LRRK2, LST1, LTB4R, LTBR, LY86, LY9, LY96, LYN, MAFB, MALT1, MAP1LC3C, MAP2K1, MAP2K2, MAP2K4, MAP2K6, MAP2K7, MAP3K1, MAP3K12, MAP3K14, MAP3K3, MAP3K4, MAP3K5, MAP3K7, MAP3K8, MAPK1, MAPK14, MAPK8, MAPK9, MAPKAPK2, MARCO, MASP1, MASP2, MAVS, MEFV, MERTK, MFF, MFN1, MFN2, MID1, MID2, MIF, MKNK1, MLST8, MMP12, MMP7, MMP9, MOV10, MSR1, MST1R, MTA1, MTOR, MUC1, MUL1, MX1, MX2, MYD88, MYH9, NAIP, NAMPT, NCKAP1L, NEU1, NFAT5, NFATC2, NFATC3, NFATC4, NFE2L2, NFIL3, NFKB1, NFKB2, NFKBIA, NFKBIB, NFKBIE, NFKBIZ, NKIRAS1, NKIRAS2, NLRC3, NLRC4, NLRC5, NLRP1, NLRP11, NLRP12, NLRP14, NLRP2, NLRP3, NLRP4, NLRP6, NLRP7, NLRP9, NLRX1, NOD1, NOD2, NOS2, NOTCH1, NOX1, NOX4, NOXA1, NR1H3, NR1H4, NR3C1, NR4A3, NRAS, NRIP1, NTN1, NUMBL, NUP153, NUP214, NXN, OAS1, OAS2, OAS3, OLFM4, OPTN, ORAI1, OTUB2, OTUD5, OTUD7B, P2RX7, P2RY14, PACSIN1, PARD3, PCBP1, PCBP2, PDCD1, PDCD1LG2, PDE12, PELI1, PELI2, PELI3, PGLYRP1, PGLYRP2, PGLYRP3, PGLYRP4, PIAS1, PIAS2, PIAS3, PIAS4, PIK3AP1, PIK3C3, PIK3CA, PIK3CB, PIK3R1, PIN1, PKLR, PKN1, PLA2G2A, PLA2G4A, PLAUR, PLCG2, PLEC, PLG, PLK1, PLSCR1, PLTP, PLXNA4, PMAIP1, PML, POLR2F, PPARG, PPARGC1A, PPARGC1B, PPIA, PPP1CA, PPP1CC, PPP3CA, PPP3R1, PPP4C, PQBP1, PRKACA, PRKCA, PRKCD, PRKCE, PRKDC, PRKRA, PRKX, PRMT1, PROCR, PROS1, PRTN3, PSMA7, PSTPIP1, PTAFR, PTCH1, PTEN, PTGES, PTGES2, PTGS2, PTK2, PTK2B, PTMA, PTPN11, PTPN2, PTPN6, PTPRC, PTX3, PURA, PYCARD, RAB11A, RAC1, RAC2, RAD21, RAD23A, RAG1, RANBP9, RARRES2, RASGEF1B, RB1, RBCK1, RCAN1, RCOR1, REL, RELA, RELB, REST, RETNLB, RFTN1, RGMB, RGS2, RHBDF2, RICTOR, RIGI, RIPK1, RIPK2, RIPK3, RNASE7, RNASEL, RNF125, RNF135, RNF31, RNF41, RNF5, RORA, RORC, RPL19, RPS19, RPS6KA4, RPS6KA5, RSAD2, RUNX3, RUSC1, RXRA, S100A10, S100A12, S100A8, S100A9, SAMHD1, SARM1, SCAF11, SCAMP5, SCARB1, SCARF1, SCN5A, SDC4, SELE, SEMA3A, SENP2, SERPINB9, SERPINE1, SERPING1, SFTPD, SH2D1A, SHARPIN, SIAH1, SIAH2, SIGIRR, SIGLEC1, SIGLEC10, SIGLEC11, SIGLEC15, SIGLEC5, SIGLEC6, SIGLEC7, SIGLEC8, SIGLEC9, SIRPA, SIRT1, SIVA1, SKP2, SLAMF1, SLAMF6, SLAMF7, SLAMF8, SLAMF9, SLC15A4, SLC22A3, SLX4, SMAD3, SMAD4, SMAD6, SMAD7, SMARCA2, SMARCA4, SMARCE1, SNAP23, SNCA, SNX27, SOCS1, SOCS2, SOCS3, SOCS5, SOCS6, SPHK1, SPI1, SPINK5, SPP1, SQSTM1, SRC, SREBF1, SREBF2, SRXN1, STAP2, STAT1, STAT2, STAT3, STAT4, STAT5A, STAT5B, STAT6, STIM1, STING1, STUB1, SUGT1, SYK, SYP, TANK, TAX1BP1, TBK1, TBKBP1, TCF4, TECPR1, TET2, THBS1, THRB, TICAM1, TIFA, TIPE2, TIRAP, TLR1, TLR10, TLR2, TLR3, TLR4, TLR5, TLR6, TLR7, TLR8, TLR9, TNF, TNFAIP3, TNFRSF12A, TNFRSF13B, TNFRSF18, TNFRSF1A, TNFRSF1B, TNFRSF9, TNFSF10, TNFSF11, TNFSF9, TNIP1, TNIP3, TNK1, TOLLIP, TP53, TP63, TP73, TPP2, TPST1, TRADD, TRAF1, TRAF2, TRAF3, TRAF5, TRAF6, TRAFD1, TRAIP, TRAT1, TREM1, TREM2, TREML2, TRIB2, TRIB3, TRIM13, TRIM14, TRIM15, TRIM21, TRIM22, TRIM23, TRIM24, TRIM25, TRIM26, TRIM27, TRIM28, TRIM32, TRIM36, TRIM37, TRIM38, TRIM45, TRIM47, TRIM5, TRIM50, TRIM55, TRIM56, TRIM58, TRIM6, TRIM61, TRIM62, TRIM63, TRIM65, TRIM66, TRIM67, TRIM7, TRIM71, TRIM8, TRIM9, TRPM2, TRPV2, TSC1, TSC22D3, TUFM, TXNIP, TYK2, TYRO3, UBE2N, UBE2V2, UBE2W, UBQLN1, UCHL1, UCP2, ULK1, UNC5CL, UNC93B1, USP2, USP4, USP7, VASP, VDR, VEGFA, VEGFC, VENTX, VLDLR, VPS45, WAS, WDR62, WFDC12, WNT2B, WNT9B, XDH, XIAP, XRCC5, XRCC6, YJEFN3, YWHAE, YY1, ZBP1, ZBTB16, ZC3HAV1, ZFPM1, ZFPM2, ZMYND11
Column: 12967_2020_2545_MOESM3_ESM.xls-Sheet1-Commnon_genes

Paper: PMC7542703
